Source: Rummagene, which extracts columns of genes from supplementary tables. Genes are given as human symbols even where the study used another organism, and not in the table's order.

Genes (56): SLC17A6 SHANK2 SLC1A1 CACNG3 DLG2 GRM2 GRM6 GRIK5 GRM5 GRM1 SHANK3 GLS GRIA1 HOMER1 GRM8 CACNG2 GRIK4 GAD1 GRIN2A DLG1 GRIN2C GRIA2 GRIK2 HOMER2 SLC17A7 GRIN2D GLUL SLC1A7 GRIA4 SLC1A2 GRIN2B SYNGAP1 GRIK3 GRIA3 GRM3 GRM4 SLC1A6 DLGAP2 SLC17A8 CACNG8 DLG3 GRIN1 GRIK1 SLC7A11 SHANK1 DLGAP4 CACNG5 SLC1A3 DLG5 DLGAP3 GRM7 HOMER3 CACNG4 DLGAP1 CACNG7 DLG4
Column: v1.xml-Table_1-Gene

Paper: PMC11409449
